Paper: PMC13265390
Source: Rummagene, which extracts columns of genes from supplementary tables. Genes are given as human symbols even where the study used another organism, and not in the table's order.

Column: CAM4-15-e71995-s003.xlsx-Supplementary_Table_3-Query
Genes (951): FCER1G HOXA1 DPP9 ETV7 FCRL6 HAUS1 BEX2 CSF2RB MICAL1 NEIL2 SERPINA9 PARP9 ZNF804A RAP2B RALA RCC2 SLC6A13 PRKAR2B SNX10 JPT1 P2RY10 CD226 PBK GPR19 CHCHD6 DIAPH2 CDCA8 TMSB15B PLAUR ANK1 PMAIP1 GAPT PTPRC YWHAG MIS18A CTLA4 DCP2 MARCKS VCAM1 STAG3 RCSD1 THTPA SHCBP1 ICAM3 BAZ1A RAB17 SLF1 RAP2C GBP5 GNL3 IL2RG TTK OSBPL2 SIAH2 CD40LG ATG12 DEPDC1 TPRG1L CCDC112 IL12B IGFLR1 CDK2 NIP7 TROAP BTG1 MYBL2 FADS1 EFCAB6 FOXP3 CENPU RAP1B RDM1 BCL2L14 BLM SASH3 HABP4 CRACD TRIM69 FYB1 NHEJ1 ADAM12 CPLANE2 RIPK2 CXCR4 PLCB2 FAM111B WAS TMX2 TCF19 KIF14 PLEKHO1 CENPF AICDA P2RX7 CGRRF1 DENND1C FPR3 ALPK2 CARMIL2 PRR11 TRIP13 NBEAL2 ZNF367 SLC7A7 KIF18B ASF1B HCLS1 MIS18BP1 EPSTI1 UBA3 KIF21B CDX1 TNFSF13B MCM3 IFI30 CD4 GPR37 SLC4A8 LYPD1 CCNB1 POLA2 TMEM8B ELF4 ARHGEF39 EIF2B1 PSTPIP1 BIRC5 CMTM3 FANCI ZNF215 ANPEP LTA CXCL13 FCHSD2 SLC48A1 SEPTIN7 SAPCD2 EVI2A TCHH CASP4 ITGB2 OAS2 SH2D2A CAP1 BCL2A1 POMGNT2 STK4 IMPDH1 CXCL9 SCIMP ZSCAN18 C19orf38 MMP12 STAC3 STAMBPL1 CCDC88B TCF3 IL10RB VCAN MACROH2A1 IFI16 SASS6 RUSF1 STRIP2 HCK NCAPH NCR3 RIN3 PHTF1 SPAG5 ARHGAP9 RAD51AP1 POLE2 CERKL TIMM10B HAPLN3 TP73 CDCA2 SEPTIN6 AUNIP BTLA RASSF2 PLSCR1 RFC3 CDKN2D UBE2N PIF1 TICRR RSU1 TRIB2 CYTIP LAT2 ADGRE2 MGAT2 PDE3B TPM4 BTN2A2 TTC13 BAK1 HJURP AURKB C12orf75 COL6A3 IL21R TMEM176A PCGF6 CDCA5 LRTOMT LMNB1 C18orf54 HLA-DRA NID1 UHRF1 LPXN LCP2 WIPF1 PIK3R6 LCK NUSAP1 PMCH LYRM9 DNAJC9 CENPI DONSON RAD51 ORC1 CCNE1 DCK TRPV2 PCNA COL24A1 POGLUT3 CASP5 MTCH1 CD200R1 ZGRF1 CDKN3 FMNL1 NCAPG RNASEH2A MORN1 SIGLEC9 ABCB4 DLGAP5 TNFAIP3 TMPO PINK1 FOXN2 MBNL1 SECTM1 ATAD5 CLEC4A GNAI3 ENTHD1 ARPC5 CSF2RA E2F7 CDC7 KBTBD8 ENC1 CYB5R1 ZSCAN16 APOL4 YWHAH ADCY7 CHFR ARHGAP11B MAN2B1 PLK4 HMGB2 SPI1 SIRPA GEN1 SP110 KCNK6 LFNG CKS2 CLEC6A CCDC150 KIFC1 SGO1 MTFR2 GLRX MMS22L CCR8 CXCL11 FCRL4 GFI1 LGALS9 DOK2 CCNE2 CLIC4 GNA15 RCC1 EZH2 BTK ZDHHC1 FAM107B PRIM2 BUB3 INSM1 TESPA1 LRR1 CDC45 SELPLG PRC1 AIM2 FUT4 UBE2J1 LGALS2 GPR65 WDR62 APOBR MMP25 IL12RB1 PRX TNFSF11 MCM6 PXDN TSR2 PEBP1 MYO3A TMEM245 ACTR2 TP53 KREMEN2 CD2 GAL3ST4 GIMAP2 KCTD2 ATAD2 TASL WDFY4 BORA COL5A2 DNA2 GTSF1 CD68 MKI67 FSD1 STK38 SLCO5A1 MAP4K1 CCR4 ZHX3 UBASH3A TREML2 PTPN7 SLC45A3 TBC1D31 CENPA SIRPB2 TRIM39 LTB CLSPN CCDC88A STAT4 ICOS SLAMF8 SRPK1 APOBEC3B KIF4A LILRB2 HSD17B8 ADAM8 CARD11 HEBP1 CLEC2D SRD5A1 ERCC6L CD33 LPCAT1 TRAT1 GCH1 BEX3 LAPTM5 PIK3CG FRMD6 SYTL2 FCRL3 KIF20A ST3GAL3 HMMR KNL1 BATF HS3ST3A1 STYX FBXO44 MYD88 CENPN RNF170 RGN NDC80 PDCD1LG2 DDIAS ETV6 SANBR NCF2 GLIPR2 ZNF695 POLQ PAQR4 RAB33A NCAPD2 NFE2L3 TIFAB MX2 GPRIN1 TOP2A EDNRA MYO9B HK3 OIP5 CKAP2 TPM3 SPACA9 EGFL6 DTL GPR82 GINS1 TRIM59 PLEK KLF12 PPIL6 KATNAL1 MYBL1 NCF4 STK17B PTPN6 SERPINH1 MYB POLE ERMN ARHGAP30 XRCC4 FANCD2 KIF15 ITGA4 CARD9 EIF4EBP1 PHTF2 CASP2 SLC16A1 WARS1 LSP1 ABRACL CORO1A SNRPN CENPW PRDM8 TOM1L2 LYN CD53 TLR6 FIRRM ESCO2 IL23A XKR5 MANBAL ARPC2 SIAE MELK MCUB RAB32 VAMP2 SLC6A14 IRF2 MCOLN2 COTL1 RRM2 MCM4 CYTH4 ANTXR2 GPR174 TPBG ZFP69 MYO1F HDAC11 TIPE2 TAP1 CDC25C CIITA ASB2 DSE IL2RA ABCD2 BRIP1 CR1 RNF125 AK8 POGLUT2 AIF1 STAP1 XYLB ME2 CRTAM IL16 AP1S2 GAS2L3 AURKA RASSF5 KIF11 MS4A4A TACC3 SLC2A6 HACL2 ARID3A TERT SPRYD3 PIM2 CD28 SAMHD1 CNEP1R1 KIF2C DPPA4 FOLH1 DCLRE1B RACGAP1 RECQL4 AKAP5 CDK1 AKNA POU4F1 GPR68 SLC4A7 SMARCE1 SPATC1 DCLK1 SACK1D SLC30A7 UBE2T FANCA SIGLEC10 RFC4 NEK11 TRAF3IP3 SIMC1 TFR2 UCK2 SIGLEC7 TNFAIP2 IQGAP3 CRLF3 CYRIB NCEH1 TMEM150B KCNS3 CFAP251 CD5 COCH UBE2C VNN2 RASGRP1 MEMO1 NEURL1B CDK2AP1 ZEB2 SMC6 RIPPLY3 PIP4K2A BUB1B NLRC5 CENPM ADAMTS6 ITGAX HLA-DOB RAB8A SLFN12L SH2D1A SLC25A4 SAMSN1 OAS1 KIF9 MPEG1 NUP210 SLAMF1 PSTPIP2 MMAB CASP1 SLC1A4 LYZ GPA33 RARRES1 OAS3 LEPROTL1 KIF20B NDE1 PLK1 TUBB GGH RECQL KPNA2 DRP2 TP53INP1 TLR2 TK1 IL4I1 NOD2 IRF8 SKA1 FCGR2A MLKL LCP1 SPC24 CCNB2 CDCA7 FERMT3 ABI1 DOCK8 ERI1 NEK2 RELT KCNH8 GLIPR1 PTPN22 DDX39A DIAPH3 TNFSF10 PCLAF ARHGAP11A HASPIN PARP14 TEDC2 SLC36A1 ADAP2 SLC8A1 H2AZ1 CYB5R4 TMEM51 TBK1 NRM ST8SIA4 TPX2 TMEM26 SMC4 DSCC1 MICB BIN2 NABP1 TBC1D13 ARL4C PARVG ECT2 CTSS ADPGK IDH2 HSD11B1 BCKDHA TMEM52B CLEC7A TNFAIP6 SUFU DOK3 DMC1 TFEC THRA ATP6V0A1 GINS4 HAVCR2 TUBA1B COL3A1 IL10 POC1A TYMS TREML1 DOCK2 ITGAM ANLN CCNF FEN1 CENPE PACC1 CAMK4 KLHL6 RAB42 CASP8 MTBP PARPBP CHAF1A CCNA2 SNX20 LY96 KMO TRIM46 BIRC3 SCD OLFML2B NEIL3 TLR1 ZWILCH IL11RA CBX7 RNF122 PKMYT1 HELLS ATP8B4 CKAP2L CRY2 CXCL16 DNMT1 ACAT2 RUFY4 BATF3 DBF4 PRRG2 ITGAL BRCA2 SP140 MMP11 TAGAP SLC25A53 LAIR1 ARHGAP15 LOXL3 GPSM2 SAMD9L HOXC4 WDR76 DPY19L1 SP140L TIGIT BUB1 UBA6 ZNF831 CD69 MCU NMI TEX261 ZWINT RAC2 CAPZA1 CHRNA5 NRAS ESPL1 RUMY4 GNG4 PPP1R18 ARRB2 CSK DGKA HLA-DQA2 LACC1 ACTR3 DCC CELF2 UNC13D IL7 TTYH3 CSTA PILRA UNC119B DRC3 GPSM3 CLECL1 PRKN RHEBL1 HROB DSTN TCP11L1 EHBP1L1 CEP55 CDIP1 SPN OTULIN CENPK TNFRSF9 KNTC1 LAX1 CCR5 CD52 SIRPG LBR PYHIN1 BCAT1 BCL11B TXLNB TNIP3 CAMK2B RGS19 CASP7 HNRNPF STYK1 LIMD2 TFPI2 TNFSF4 VRK2 C1QTNF6 NRROS SEMA7A SGO2 CASP3 LAMP3 MMP9 CCDC18 FOXM1 MAD2L1 GRK6 UBE2L6 COL5A1 TLR10 VOPP1 P2RY13 VDR DAPP1 IGSF6 CFAP20DC KYNU FCRL1 CHEK1 ZNF469 C1RL FBXO43 IFIT3 CYBB RGS18 ORC6 RTKN2 APBB1IP CCR7 CASP6 CGAS CDCA3 AQP3 POMGNT1 SCLT1 PIM1 INPP5J NIN STK26 XRCC2 RAP2A PIMREG DTX3L LILRB1 SOWAHD HYCC1 GPR137C GPR84 WDHD1 PLBD1 PYCR1 PRAME C11orf24 ARF6 BMAL2 TTLL4 VAV1 NUP62 PCDH18 TMEM176B NFATC2IP PRR5L PTPRO SLC7A5 ITK HYLS1 CDC6 ZAP70 GINS3 IL18RAP C5orf34 STMN1 TLR8 RFX5 CDK5R1 SPDL1 ENOX1 SAMD9 CD80 BZW1 SPC25 STIL MEX3B CST7 UBD NUF2 RUMY2 JAKMIP2 CD86 GTSE1 EBI3 CENPL FLT3 MSC ZNF267 SKA3 RHBDF2 NCKAP1L ACOT7 MS4A6A TDP1 EME1 NLRC4 E2F2 WASF1 TRAF5 C21orf91 EXO1 MAP4K4 ZNF738 NEURL3 CHST11 EVI2B MTURN FANCB KIF23 RUMY1 FAAH RAD54L COPRS RHBDL2 ZC2HC1C MSL3 MCM10 ARHGEF6 IL2RB CIP2A CDC20 CARD16 HSH2D NCAPG2 MTHFD2 CD84 CD180 NUDT19 CENPH COLGALT1 IKZF1 CHAC2 CCR1 ITPRIPL1 TIMELESS ADAM19 OSCP1 IVD PEF1 E2F8 VASH2 UBE2D1 GNG2 CXCL10 MNDA NUP107 CDT1 MND1 RAD54B JAK2 ASPM IL32 DCANP1 GABPB1
